Paper: PMC12018639
Source: Rummagene, which extracts columns of genes from supplementary tables. Genes are given as human symbols even where the study used another organism, and not in the table's order.

Column: 428_2024_3912_MOESM1_ESM.xlsx-Mutation_list-SYMBOL
Genes (26): ARID1A, ATR, BRCA2, CSMD3, CTNNB1, ERBB2, FAT1, FAT4, FBXW7, FGFR2, HNF1B, JAK1, MET, MSH2, MTOR, MUC16, NRAS, PIK3CA, PIK3R1, PMS2, PPP2R1A, PTEN, RPL22, SMAD4, TP53, ZFHX3
